Paper: PMC8526804
Gene lists read by software from the paper's tables and supplementary files (Rummagene). Names were converted to human gene symbols, whatever the organism studied; row order is not kept.

Column: 41598_2021_99721_MOESM4_ESM.tsv--TargetGene
Caption: As an example of module targeting, Fig. **4**  Supplementary Table 4
Genes (58): PHB2, NARS2, COQ8B, TBK1, CYB5R3, DNMT1, AASS, MARK3, HTT, TARS2, KIT, POLA1, PPIB, ITPR3, SLC1A5, ERO1B, CDK4, IMPDH2, RIPK1, COX5A, PPT1, ALDH18A1, ITGB1, VDAC1, CSNK2A2, SPTLC1, IDE, ACSL3, SIGMAR1, COMT, HMOX2, FBN2, HMOX1, NDUFB9, IDH3B, CKB, SIRT5, GGCX, POLA2, ACADM, PLOD2, GLA, COX5B, GFER, PRDX5, P4HB, ABCC1, ALDH7A1, HDAC2, SCARB1, GPX1, SERPINB6, AARS1, ATP6V1A, PLOD1, MARK2, PPIG, COX4I1
